Source: Rummagene, which extracts columns of genes from supplementary tables. Genes are given as human symbols even where the study used another organism, and not in the table's order.

Genes (127): ABCD4, ACAD8, ACAD9, ACADM, ACADS, ACADSB, ACADVL, ACAT1, ACAT2, ADK, AHCY, ALDH5A1, ALDH6A1, ALDOB, AMN, ARG1, ASL, ASS1, AUH, BBOX1, BCAT2, BCKDHA, BCKDHB, BCKDK, BTD, CA5A, CBLIF, CBS, CD320, CLPB, CPS1, CPT1A, CPT1B, CPT1C, CPT2, CRAT, CTH, CUBN, DBT, DLD, DNAJC19, ECHS1, ETFA, ETFB, ETFDH, ETHE1, FAH, FLAD1, GALE, GALK1, GALM, GALT, GCDH, GCH1, GLUD1, GLYCTK, GNMT, GSTZ1, HADH, HADHA, HADHB, HCFC1, HGD, HIBADH, HIBCH, HLCS, HMGCL, HMGCS2, HPD, HSD17B10, HTRA2, IVD, KHK, LMBRD1, MAT1A, MAT2A, MCCC1, MCCC2, MCEE, MLYCD, MMAA, MMAB, MMACHC, MMADHC, MMUT, MPST, MTHFR, MTR, MTRR, NAGS, OPA3, OTC, OXCT1, PAH, PCBD1, PCCA, PCCB, PPM1K, PRDX1, PTS, QDPR, SELENBP1, SERAC1, SLC16A1, SLC22A5, SLC25A13, SLC25A15, SLC25A20, SLC52A1, SLC52A2, SLC52A3, SLC5A6, SLC7A5, SORD, SPR, SQOR, SUGCT, SUOX, TAT, TCN1, TCN2, THAP11, TIMM50, TKFC, TMLHE, TYR, ZNF143
Column: mmc4.xlsx-Foglio1-HGNC

Paper: PMC10966309
